Paper: PMC10335675
Source: Rummagene, which extracts columns of genes from supplementary tables. Genes are given as human symbols even where the study used another organism, and not in the table's order.

Column: pone.0288404.s024.xlsx-Sheet1-Unnamed_4
Caption: All up-regulated gene sets and core genes inside the gene sets are shown in **S24**  Details of genes in significantly up-regulated gene sets.(XLSX)  Click here for additional data file
Genes (524): ABAT, ABHD6, ADCY1, ADCY10, ADCY2, ADCY3, ADCY4, ADCY5, ADCY6, ADCY7, ADCY8, ADCY9, ADCYAP1, ADCYAP1R1, ADORA1, ADRM1, AFG3L2, AKT1, AKT2, AKT3, AMBRA1, AP2A1, AP2A2, AP2B1, AP2S1, ARC, ARRB1, ARRB2, ATF2, ATF4, ATF6B, ATG101, ATG13, ATG14, ATG2A, ATG2B, ATP1A1, ATP1A3, ATP1B1, ATP1B2, ATP1B3, ATP1B4, ATP2A1, ATP2A2, ATP2B2, ATP2B3, ATP2B4, ATP4A, ATP4B, ATP6V0A1, ATP6V0A2, ATP6V0A4, ATP6V0B, ATP6V0D1, ATP6V0D2, ATP6V1A, ATP6V1B1, ATP6V1B2, ATP6V1C1, ATP6V1C2, ATP6V1D, ATP6V1E2, ATP6V1F, ATP6V1G2, ATP6V1G3, ATP6V1H, ATXN1, ATXN10, ATXN1L, ATXN2, ATXN2L, ATXN3, BDKRB2, BDNF, BEAN1, BECN2, BMAL1, BST2, CA2, CABS1, CACNA1A, CACNA1B, CACNA1C, CACNA1D, CACNA1F, CACNA1G, CACNA1H, CACNA1I, CACNA1S, CALB1, CALML4, CALML6, CALY, CAMK2A, CAMK2B, CAMK2D, CAMK2G, CAMK4, CAMP, CDK5, CDK5R1, CHRNA4, CHRNA6, CHRNB2, CIC, CLOCK, CLTA, CLTB, CLTC, CLTCL1, CNR1, COXFA4L2, CPLX1, CPLX2, CPLX3, CPLX4, CREB1, CREB3, CREB3L1, CREB3L2, CREB3L3, CREB3L4, CREB5, CSN1S1, CTU2, DAB1, DAGLA, DAGLB, DDC, DLG4, DLGAP1, DNM1, DNM3, DRD1, DRD2, DRD3, DRD5, DUS1L, DUS2, DUS3L, DUS4L, ELAC2, EQTN, ERN1, ESR1, FARS2, FBL, FBLL1, FDXACB1, FGF14, FOS, FOSB, GABARAP, GABARAPL1, GABARAPL2, GABBR1, GABBR2, GABRA1, GABRA2, GABRA3, GABRA4, GABRA6, GABRB1, GABRB2, GABRB3, GABRD, GABRE, GABRG1, GABRG2, GABRG3, GABRP, GABRQ, GABRR1, GABRR2, GABRR3, GAD1, GGN, GLS2, GNAI2, GNAI3, GNAO1, GNAQ, GNAS, GNB1, GNB2, GNB3, GNB4, GNB5, GNG10, GNG11, GNG12, GNG13, GNG14, GNG2, GNG3, GNG4, GNG5, GNG7, GNG8, GNGT1, GNGT2, GPHN, GPSM1, GRIA1, GRIA2, GRIA3, GRIA4, GRIK1, GRIK2, GRIK3, GRIK4, GRIK5, GRIN1, GRIN2A, GRIN2B, GRIN2C, GRIN2D, GRIN3B, GRK2, GRK3, GRK4, GRK5, GRM1, GRM2, GRM3, GRM4, GRM5, GRM6, GRM7, GRM8, GSK3A, GSK3B, GTF2B, GUCY1A1, GUCY1A2, GUCY1B1, HAP1, HDAC1, HOMER1, HOMER2, HOMER3, ITPR2, ITPR3, JUN, KAT5, KCND3, KCNJ3, KCNJ5, KCNJ6, KCNJ9, KIF5A, KIF5B, KIF5C, KL, LAMTOR5, LEAP2, LRRC39, MAOB, MAP3K5, MAPK1, MAPK10, MAPK11, MAPK12, MAPK13, MAPK14, MAPK8, MAPK9, MCU, MEA1, METTL1, MGLL, MTNR1A, MTNR1B, MTO1, MTOR, MYOD1, NAPEPLD, NDUFA1, NDUFA10, NDUFA11, NDUFA13, NDUFA2, NDUFA6, NDUFA7, NDUFA8, NDUFA9, NDUFAB1, NDUFB1, NDUFB10, NDUFB11, NDUFB2, NDUFB5, NDUFB6, NDUFB7, NDUFB8, NDUFC1, NDUFS1, NDUFS2, NDUFS3, NDUFS4, NDUFS5, NDUFS6, NDUFS7, NDUFS8, NDUFV1, NDUFV2, NDUFV3, NFKB1, NOP56, NOS1, NSF, OPA1, OPRM1, PDE11A, PDE1A, PDE1B, PDE1C, PDE2A, PDE3A, PDE3B, PDE4A, PDE4B, PDE4C, PDE7A, PDE7B, PDE8B, PDYN, PER1, PER2, PER3, PIK3C3, PIK3CA, PIK3CB, PIK3CD, PIK3R1, PIK3R2, PIK3R4, PLA2G4A, PLA2G4D, PLA2G4E, PLA2G4F, PLCB1, PLCB2, PLCB3, PLCB4, PLCL1, PLD1, PLD2, POP1, POP4, POP5, POP7, PPIA, PPP1CA, PPP1CB, PPP1CC, PPP1R1B, PPP2CB, PPP2R1A, PPP2R1B, PPP2R2B, PPP2R2D, PPP2R3A, PPP2R3B, PPP2R5A, PPP2R5B, PPP2R5C, PPP2R5D, PPP3CA, PPP3CB, PPP3CC, PPP3R1, PPP3R2, PRKACA, PRKACB, PRKCA, PRKCB, PRKCG, PRKG1, PRKG2, PSMA2, PSMA3, PSMA5, PSMA6, PSMA8, PSMB1, PSMB3, PSMB4, PSMB5, PSMB6, PSMB7, PSMC2, PSMC3, PSMC4, PSMC5, PSMD1, PSMD11, PSMD12, PSMD13, PSMD14, PSMD2, PSMD3, PSMD4, PSMD6, PSMD7, PSMD8, PSMD9, PTGS2, PTH, PTH1R, PUM1, PUM2, QTRT1, QTRT2, RAB11A, RAB3A, RASD1, RB1CC1, RBPJ, RBPJL, RELA, RELN, RGS11, RGS6, RGS7, RGS9, RIMS2, RORA, RPP14, RPP30, RPS6KA5, RYR1, RYR2, RYR3, SEM1, SHANK1, SHANK2, SHANK3, SIRT1, SLC17A6, SLC17A7, SLC17A8, SLC18A1, SLC18A2, SLC18A3, SLC1A1, SLC1A2, SLC1A3, SLC1A6, SLC1A7, SLC25A31, SLC25A4, SLC25A6, SLC32A1, SLC38A1, SLC38A3, SLC38A5, SLC4A1, SLC6A1, SLC6A12, SLC6A13, SLC6A2, SLC6A3, SLC6A4, SLC6A5, SLC6A7, SLC6A9, SLC8A1, SLC8A3, SNAP25, SP1, SPATA16, SPATA32, SPESP1, SPIN1, SPIN3, SPIN4, SPTBN2, SRC, STX1A, STX1B, STX2, STXBP1, SYCE3, SYT1, TBP, TBPL1, TBPL2, TCIRG1, TDRP, THG1L, TNP1, TNP2, TRAF2, TRAK2, TRIT1, TRMT1, TRMT13, TRMT1L, TRMT6, TRMT61A, TRMT61B, TRPC1, TRPC3, TRPT1, TRPV6, TSEN15, TSEN2, TSEN34, TWNK, ULK1, UNC13A, UNC13B, UNC13C, URM1, VAMP2, VDAC2, VDR, VLDLR, WIPI1, WIPI2, XBP1, ZPBP, ZPBP2

Column: pone.0288404.s008.xlsx-Sheet1-S8_Table_Annotated_DEGs_obtained_by_both_reference-based_and_reference-free_method
Caption: the comparisons HN vs. JL, HN vs. YN, and YN vs. JL comparisons, respectively (**S8 Table**)  Annotated DEGs obtained by both reference-based and reference-free method.(XLSX)  Click here for additional data file
Genes (1077): ABCA4, ABCA6, ABCA7, ABCA8, ABCA9, ABCB6, ABCC9, ABCG4, ABHD3, ABHD8, ABI2, ACADL, ACOT4, ACOX2, ACSL5, ACSL6, ACYP2, ADAM8, ADCY1, ADCY8, ADH6, ADIRF, ADPRH, AFF3, AGO2, AGO4, AGR2, AHSP, AICDA, AIFM3, AIG1, AIRE, AJAP1, AJUBA, AKNA, ALDOC, ALK, ALPK1, ALS2, AMER2, AMER3, AMPD3, AMPH, ANK1, ANK3, ANO4, ANO5, ANO7, AP3B2, AP3M2, APBB1, APLP1, APOBR, APOC1, APOE, AQP4, ARAP1, ARAP3, ARC, ARL2, ARL8A, ARNT2, ARSJ, ARX, ASAH2, ASB5, ASB9, ASCL1, ASCL4, ASGR1, ASIC1, ASIC2, ASPM, ASPNAT, ASTN1, ASTN2, ATAD2, ATCAY, ATL3, ATM, ATOH7, ATP4A, ATP7B, AZIN2, BAALC, BACH2, BANK1, BARX1, BAZ1A, BCAR1, BCAS1, BCAT1, BDNF, BDP1, BEND4, BEND6, BEST3, BEX3, BFSP2, BICD1, BIN1, BIRC7, BLVRB, BMX, BPHL, BRPF3, BRSK1, BRSK2, BSN, BST1, BTBD3, BTBD8, BTG2, BTLA, C1RL, CABP1, CABP7, CADM1, CADM2, CADM3, CADM4, CALB1, CALCR, CALY, CAMKV, CAMP, CARD6, CASP1, CASZ1, CAV3, CBLN1, CBLN2, CBLN3, CBLN4, CCER2, CCL16, CCL20, CCL21, CCL26, CCNG2, CCNJL, CCR1, CCR7, CCRL2, CD109, CD177, CD1C, CD22, CD226, CD244, CD27, CD28, CD3D, CD3E, CD3G, CD5, CD6, CD69, CD7, CD72, CD79A, CD8A, CD8B, CDCA2, CDCA7, CDHR3, CDIP1, CDK16, CDK5, CDK6, CDKL4, CDR2L, CDYL2, CEBPA, CELA1, CELF3, CELF4, CELF5, CELF6, CEMIP, CENPQ, CEP76, CERS1, CFTR, CHAC1, CHD1, CHIT1, CHST1, CHST2, CHST8, CIART, CIDEC, CIRBP, CLCF1, CLCN4, CLIC5, CLIP3, CLIP4, CLK1, CLK4, CLNK, CLVS2, CMYA5, CNDP1, CNIH2, CNNM1, CNR1, CNTN1, CNTN2, CNTN4, CNTN6, CNTRL, CPLX2, CPNE6, CPNE9, CPT1B, CPT1C, CPXM1, CR2, CREG2, CRTAM, CRTC1, CSDC2, CSF3R, CSMD1, CSMD2, CSMD3, CSPG5, CXCR5, CXXC5, CYTIP, DAB1, DAPL1, DAPP1, DAZL, DBP, DBX2, DCLK1, DCLK2, DCST1, DCTN3, DDX25, DEFB1, DGKB, DGKG, DGKI, DISC1, DISP2, DKKL1, DLG2, DLG3, DLG4, DLK1, DLX1, DMP1, DNA2, DNAI1, DNER, DOC2B, DOCK3, DOCK4, DOCK8, DOK2, DOK5, DPEP1, DPEP3, DPF1, DPF3, DPP10, DPP6, DSC1, DSCAM, DTL, DTNA, DTX1, DYDC1, DYRK2, E2F2, E2F3, EAF2, EDIL3, EDNRB, EFNB3, EGR4, EID3, EIF1B, ELF4, ELF5, ELK4, EMB, ENHO, ENOX1, ENPP3, EOMES, EP300, EPB42, EPDR1, EPHA5, EPHA8, EPHB1, EPHB2, EPOR, ERAP2, ERC2, EREG, ERFE, ERMAP, ERN1, ESCO2, ESM1, ETS1, ETV1, ETV5, EVI2A, EVPL, EXD2, EXTL1, FABP7, FANCA, FAT2, FAT3, FAT4, FBLL1, FBN3, FCRLA, FEZ1, FGF14, FGF3, FGF5, FGF9, FHDC1, FHL3, FLNA, FLNC, FLRT1, FLRT3, FMN2, FN3K, FNBP4, FNDC4, FNDC5, FNDC9, FNTB, FOXA1, FOXE1, FOXF1, FOXM1, FOXS1, FRMD5, FRRS1, FSCN1, FSD1, FSTL4, FSTL5, FUT1, FUT7, FUT9, FXYD7, FZD5, G0S2, GAB3, GALR1, GAS1, GATA6, GCNT1, GDAP1, GDF1, GDF11, GDPD1, GFAP, GFRA2, GGT7, GKAP1, GLCE, GLI1, GLIS3, GLOD5, GLRA2, GLRB, GMIP, GNA15, GPC2, GPC5, GPM6A, GPM6B, GPR12, GPR17, GPR18, GPR19, GPR21, GPR22, GPR32, GPR37, GPR61, GPR62, GPR63, GPR83, GPR84, GPR85, GPX3, GRIA1, GRIA2, GRIA4, GRID1, GRID2, GRIK1, GRIK2, GRIK4, GRIK5, GRIN1, GRM2, GRM3, GRM4, GRM7, GRM8, GSG1, GSG1L, GSTM3, HBM, HCN2, HCST, HDAC7, HEBP1, HECW1, HELZ2, HEMGN, HERC5, HEY1, HID1, HMCES, HMCN2, HMGA2, HPCA, HPS1, HRH1, HSH2D, HSPB7, HTRA1, HYDIN, ICA1L, ICOS, IER5, IFI44, IFIH1, IFIT1, IFIT2, IFT27, IGFL4, IGSF8, IKZF3, IL10, IL16, IL1B, IL1R1, IL21R, IL2RB, IL33, IL7, ILDR2, INHBA, IRAK3, IRF5, IRF8, ISG20, ISLR, ITIH3, ITIH5, ITK, ITM2C, ITPR1, JAK3, JPH2, JPH3, JPH4, KASH5, KCNA3, KCNC1, KCNC2, KCND1, KCND2, KCND3, KCNE5, KCNF1, KCNG2, KCNH1, KCNH3, KCNH8, KCNJ3, KCNJ5, KCNJ6, KCNJ9, KCNK1, KCNK6, KCNN2, KCNQ5, KCNT1, KCTD4, KCTD8, KDM6B, KDM7A, KIF5A, KIF5C, KIFC2, KLC2, KLF1, KLF3, KLHL1, KLHL6, KLK1, KLK15, KLK6, KMT2A, KMT2C, KMT2D, KRABD3, KY, KYNU, L1CAM, LAMA3, LARP6, LAT, LCE6A, LCK, LCN15, LCOR, LDB3, LDHB, LDOC1, LEPR, LGI1, LGI3, LHPP, LHX5, LIN7A, LIN7B, LIPC, LIPI, LIX1, LMOD1, LMTK3, LNP1, LPAR5, LPP, LRFN1, LRFN4, LRP11, LRP1B, LRP8, LRRC2, LRRC4, LRRK2, LRRN1, LRRN2, LRRN3, LSAMP, LST1, LUZP2, LXN, LY6H, LYST, LYZL6, MAFK, MAG, MAGI2, MAML2, MAP4, MAP9, MARCO, MATN4, MBD6, MBNL3, MBP, MCHR1, MCM10, MCPH1, MCTP2, MDGA2, MDM4, MEIS3, MEOX1, MEST, METRN, MEX3B, MFNG, MGST2, MKRN3, MLC1, MLXIP, MMP1, MMP13, MMP16, MMP17, MMP19, MMP2, MMP24, MMP27, MMP8, MMP9, MN1, MOB1A, MOBP, MOCOS, MORN2, MPP2, MPP3, MREG, MROH6, MS4A7, MSH5, MSRB1, MTAP, MTCL1, MTCL3, MTCP1, MTMR7, MTUS2, MUC16, MX2, MYCL, MYH6, MYH7B, MYH9, MYLK4, MYO16, MYO1F, MYO1G, MYO3A, MYO9B, MYOD1, MYOM1, MYOM3, MYOZ2, MYPN, MYSM1, MYT1, MYT1L, MZB1, NACAD, NALCN, NAT14, NBEA, NCAM1, NCAM2, NCAN, NCDN, NCS1, NDNF, NDRG2, NDRG3, NDRG4, NEGR1, NELL1, NELL2, NETO1, NETO2, NGRN, NIN, NINJ2, NKTR, NLGN1, NLGN2, NLGN3, NLRC3, NLRC5, NNAT, NOD1, NOD2, NOL4, NOS2, NOVA1, NOVA2, NPAS3, NPDC1, NPL, NPTX1, NPTXR, NR4A2, NR5A2, NRAP, NRCAM, NREP, NRK, NRN1, NRN1L, NRSN1, NRSN2, NSF, NSG2, NSMF, NTAQ1, NTF3, NTF4, NTPCR, NTRK2, NWD1, NWD2, NXPH1, NXPH3, NYAP2, OAS1, OAT, OBSCN, OGDHL, OLFM4, OLIG1, OLIG2, OLR1, OMD, OSBP2, OSMR, OSTN, OTOGL, OTOL1, OTOP2, OTOR, OTX2, P2RX1, P2RX7, P2RY8, P4HA1, P4HTM, PAAF1, PADI2, PANX3, PAQR6, PAQR9, PARVG, PAX5, PAX6, PAX9, PCDH9, PCLO, PCP2, PCP4, PCSK1, PDE3B, PDE6A, PDE6B, PDE9A, PDZD4, PEA15, PEG10, PENK, PER3, PERM1, PGBD5, PHC3, PHEX, PIANP, PICK1, PIF1, PIGR, PIP, PITX1, PITX2, PITX3, PLAC8, PLCB2, PLCB4, PLCD4, PLCG2, PLCH1, PLCH2, PLD2, PLD5, PLD6, PLEC, PLEK, PLIN1, PLIN4, PLIN5, PLLP, PLP2, PNMA1, PNMA2, PNMT, PNPO, POF1B, POLH, PORCN, PPARA, PPIC, PPIF, PPME1, PPRC1, PRAF2, PRDM1, PRDM8, PRDX2, PRG4, PRL, PRLR, PROK2, PROX1, PRR18, PRR29, PRR35, PRRT1, PRRT2, PRRT3, PRTN3, PSD2, PSD3, PSD4, PSIP1, PTAFR, PTF1A, PTGDS, PTGR1, PTH1R, PTN, PTPRD, PTPRJ, PTPRN, PTPRO, PTPRR, PTX4, QPCT, RAB3A, RAB3B, RAB3C, RAB44, RAB6B, RAB9B, RAG1, RAG2, RALYL, RASA2, RASEF, RBM24, RBM33, RBM44, RCOR1, RCOR2, RDH16, REC8, REEP1, REEP2, REL, RELN, REP15, REPS2, RERG, RETN, RFX4, RGS14, RGS19, RGS4, RGS7, RGS8, RHOB, RHOC, RHOH, RIMS1, RIMS2, RIMS4, RIN1, RIPK3, RIT2, RND1, RND2, RNF17, RNFT2, ROBO2, RPE65, RPRM, RREB1, RSPO1, RTN1, RTN4R, RTP1, RTP3, RTP5, RTTN, RUFY4, RUNX1, RUNX3, RXFP2, RXRA, RXRG, RYR1, RYR2, S100G, S1PR2, S1PR4, SALL2, SAMD9, SATB2, SAXO2, SBK1, SCD5, SCG3, SCML1, SCML4, SCN1B, SCN2B, SCN3B, SCN4A, SCRG1, SCRN1, SCRT2, SDSL, SERP2, SEZ6, SFRP4, SFTPD, SFXN5, SGIP1, SGSM1, SGSM3, SGTB, SH2B3, SHC2, SHD, SHF, SIAH3, SIX6, SKAP1, SKOR1, SKOR2, SMAGP, SMOX, SMYD1, SNTB1, SOAT2, SOST, SOX6, SP110, SP4, SP5, SP7, SPAG8, SPEG, SPIB, SPON2, SPTA1, SRPK3, SRPX, SRRM2, SRRM3, SRRM4, SRSF5, SSH2, STAB2, STAC3, STBD1, STK10, STK26, STK4, STMN1, STMN2, STMN3, STMN4, STX11, STX1B, SUSD1, SUSD3, SV2A, SV2B, SVOP, SYBU, SYCE1, SYN1, SYNE2, SYNPR, SYT1, SYT11, SYT12, SYT13, SYT3, SYT4, SYT5, SYT7, SYT8, SYT9, TAL1, TAP1, TBX1, TBX15, TBX21, TCAF1, TCEA2, TCF7, TCTA, TDRD5, TDRKH, TET2, TGM5, TGM7, THRSP, THY1, TIAM1, TICRR, TIMD4, TIMP4, TLCD2, TLR5, TLR7, TLX3, TMC1, TMC6, TMCC2, TMEM9, TMOD2, TNIP3, TNNC1, TPPP, TPRN, TRAK2, TRAM2, TRHDE, TRIM2, TRIM9, TRNP1, TRPC3, TRPM2, TRPM3, TRPM6, TRPS1, TRPV5, TSPO2, TTBK1, TTC16, TTC3, TTC7A, TTC9B, TTPA, TTYH1, TTYH3, TUB, TXLNB, UBN2, UCP1, UNC5A, UNC5C, UNC5D, UNC79, UPK3A, USH1G, VAMP2, VASP, VAT1L, VEGFD, VGF, VLDLR, VSIG4, VSTM1, VWA3A, VWDE, VWF, WASF1, WASF3, WDFY4, WDR17, WDR49, WEE2, WFDC5, WHRN, WNT3, WSB1, WSCD1, WSCD2, XIRP2, XKR4, XPO7, YPEL4, ZACN, ZAR1, ZC4H2, ZDBF2, ZFHX3, ZFP57, ZGRF1, ZIC1, ZIC2, ZIC4, ZIC5
